Gene lists read by software from the paper's tables and supplementary files (Rummagene). Names were converted to human gene symbols, whatever the organism studied; row order is not kept.

Genes (17): A2M, C3, C4B, C9, CFB, CLEC3B, CNDP1, GC, HPR, LCAT, LPA, LRG1, PLG, PON1, SAA1, SAA2, TTR
Column: cells-13-01327.nxml-Table_5-Abbreviations

Paper: PMC11352958
